Paper: PMC12148593
Source: Rummagene, which extracts columns of genes from supplementary tables. Genes are given as human symbols even where the study used another organism, and not in the table's order.

Column: mmc9.xlsx-Sheet1-Gene_name
Genes (5): SCD FASN CRLF2 IFIH1 XDH
